Paper: PMC6425128
Gene lists read by software from the paper's tables and supplementary files (Rummagene). Names were converted to human gene symbols, whatever the organism studied; row order is not kept.

Column: etm-17-04-2561.nxml--Genes
Caption: the thresholds as P<0.05 and |logFC| ≥0.5. The top 10 DEGs are shown in **Table I**  The top 10 DEGsTYRP1ETNPPLLGI1CFAP46FZD10CRISPLD1FAM179ACOL3A1ERBB3SCGB1D2
Genes (10): CFAP46, COL3A1, CRISPLD1, ERBB3, ETNPPL, FZD10, LGI1, SCGB1D2, TOGARAM2, TYRP1
